Paper: PMC10260011
Gene lists read by software from the paper's tables and supplementary files (Rummagene). Names were converted to human gene symbols, whatever the organism studied; row order is not kept.

Column: elife-82543-supp1.xlsx-C1_DEGs_Patient_EC-Unnamed_0
Caption: summary of the NGS samples and gene lists is found in Table 3 and **Supplementary file 1**  NGS experiments
Genes (1246): SIPA1L1, MR1, NLRP2, MEIOB, MAP7D3, SLIT3, FBXO17, LRRC75A, GGT1, TES, RSPO3, C18orf32, MRC1, ESX1, PODXL2, ESPN, NRK, DHCR24, CPE, SLC39A8, CXADR, KIFC1, NOL3, CCDC88C, IL33, CYP1A1, MEIS1, ELOC, TRPV2, PIM3, SCARB1, CCDC178, DRC8, PAK1, SLC29A2, MME, CAND2, LRIG1, E2F8, LIMCH1, DHCR7, CROCC, KLHL4, PPP1R3C, PFN2, GJA4, MT1M, UGCG, GADL1, ROBO1, YAE1, VLDLR, RNF26, CYTL1, FRG1, DCLK1, KATNBL1, ROBO2, DNAJC19, ARFGEF3, TMEM273, MYLK2, SAPCD2, PIK3R3, SLC12A7, HSCB, WSCD1, GABBR2, OMD, TTC39C, SMIM20, RAET1G, HMGA1, ACOT4, MFNG, PTP4A3, ADAMTS9, AOX1, RHOXF2B, SIPA1L2, TGFA, PHLDB2, PMAIP1, SRPX, SERPINA5, JADE1, KCNJ2, COL1A2, IFI27, CLEC1A, SUB1, ACOT7, ZNF385D, ZNF846, FASN, GADD45G, C2orf81, NDN, ACVR1B, PKDCC, RAMAC, NOSTRIN, ZNF613, CRISPLD1, ZNF585A, PHLPP1, TMEM100, ALG13, FAM163A, OTOF, EDN2, DOCK5, CPXM2, GSKIP, IFT20, PTPN4, METTL27, MKI67, CTHRC1, FRMD5, H3C6, DPYSL3, ID2, PDE6G, OSTM1, SQOR, SLIT2, STAMBPL1, PRKAA2, FAM110D, SPANXA1, SPINT1, MRC2, KLHL23, PDCD10, TLR4, ACSL5, MMRN1, PTPN13, CNTNAP1, OAZ3, CRACD, RPL21, NOX4, GREB1L, ADRA1B, SLC47A1, SFMBT2, GNG10, LHX6, ZNF189, GK3, IFNGR1, DNMT3B, DMRTA1, SQLE, RHOXF2, LRRC70, ITGAE, GK, ZFAND6, TFEC, HS6ST2, RASAL3, LCP1, HAPLN1, DHX58, TNFSF4, ZNF395, DNAJC12, TUB, DNMT3A, CD200, ASPM, DUSP4, THBD, ASGR1, MXD3, GTF2H5, PPP2R5B, GCNT4, PSMA6, PIM1, RUNDC3B, TRPV4, SYT9, MOCS2, VCAM1, KRT7, NEDD4L, ZBTB45, ATP5MGL, SH3BGR, HHLA2, WASHC3, COL8A1, PRKCZ, TM4SF18, A4GALT, MMP16, GIMAP6, AKR1C1, MPP7, EPHX1, COL6A2, SELENBP1, EMILIN1, XIRP2, SPARCL1, PRKAG2, REEP2, TFF3, CYB561, SDR42E1, SULT1E1, MPZL3, DNAJC15, ACTRT3, ASPH, ELOVL6, RAMP2, PRKCE, DBNDD2, RPL17-C18orf32, ANTXR2, FBLN5, JAM2, CADM3, OAF, SLC16A2, MX1, CDH4, SLC49A3, SELENOW, SYBU, ACOT13, ENKUR, PCDH17, PPARA, SULF1, BCL7A, PLA1A, RENBP, P3H2, GYPC, PIP4K2C, COX6C, NFATC1, SORBS2, MYO1B, RGL1, CHURC1, PCSK5, PLCXD3, TRNP1, SCN8A, RPS27A, ITPKB, COX14, DNAJC25-GNG10, COMMD8, RANBP17, SOX17, CLIC3, ANKRD30B, CTAG1B, BORCS7, MORN2, SEMA3D, DTNA, TGFB2, NALCN, ULBP2, TXNDC9, ASAH1, ERBB2, IL15RA, SCG5, ALDH3A1, RIBC2, SLC40A1, CA2, CASP1, BATF, ADGRF5, ITGB4, ELAPOR1, FAT1, TPT1, NTPCR, YPEL5, MAGT1, RNFT1, PSG9, GPRC5B, TICRR, CYB5R4, HOXA11, STN1, PTER, COMMD6, PKP1, MBNL3, LSP1, ZCCHC3, GDF6, RTL8A, ABCB1, TM2D1, LRRC38, EPHX4, KIF4A, NPR1, WARS1, COL3A1, DDIT4, NID2, ZC4H2, RARB, IGSF3, NIPAL1, PLCB1, LYPD1, PLK2, NSG1, CALHM6, PRRG1, DDR2, TTLL7, OGFRL1, HOXA5, RGS9, KRT86, NMU, SELE, ANO4, RAB3B, UBE2W, GSTO1, PLEKHG3, BCHE, ATP2B1, BAG2, RAB9A, ARHGEF10L, LACC1, RAB34, DOC2B, CD70, HTRA3, RPL26L1, EVA1A, GALNT15, DOCK8, PTPRD, TCIM, CLGN, PCK2, LPL, MRPS18C, PLVAP, SEC11C, DPY30, CDCA7L, SRGN, ZNF226, PLGRKT, TOX, GLUL, PTGS1, TDRD9, FABP4, SEC61G, CCNF, NDNF, IRF6, POLB, BIRC3, IFT43, CROT, CEBPA, ITGAV, ABTB3, SYT15, ASF1B, COX17, CST1, DMPK, COL27A1, TRUB2, CTAG2, NR3C2, LYVE1, OLAH, S1PR3, KRT6B, DIO2, FLRT2, CXCL8, CCBE1, GATA3, ZBED11, CPXM1, LONRF3, SLCO2A1, GGACT, TYRP1, FOXM1, RHOBTB3, GLIPR2, TIMM8B, NKIRAS1, GCH1, ZSCAN31, TMEM14B, NEBL, ALG5, SMIM30, BAIAP2L1, CCDC152, KRT6C, CLCN4, PRKACB, TRPS1, BMP6, SELP, HS3ST1, ST8SIA4, RPS6KA5, HOXA9, HIGD1A, VWF, CGNL1, PEDS1, ABCA2, MEST, GPR155, ROMO1, PEX2, LRIG3, GLDC, LSM1, MYH10, IGF1R, CMC1, MRPL33, KCNK1, GRAMD1B, NFATC4, UHRF1, DYNLT1, CLEC3B, HMGCS1, ARHGAP11A, CPS1, SLC6A15, RBIS, TBX3, LRRC34, KLF12, INSR, GDA, MYEOV, C21orf58, SCIN, NRG1, MTMR12, GREM1, VAMP5, GMFG, CFL2, SHC3, MAPDA, COMMD3, CTSS, AKR1C2, PITPNM3, CBS, C2CD4B, APLP1, COMMD10, CYTH3, AK5, SLFN12, IL21R, CRLF1, LPAR1, LYPLAL1, COX5B, MMP15, CHAC2, PRR5L, ICAM1, TNFRSF11B, DDX60L, SCD, MESP1, SMCO4, PDE1A, TRPC4, MPZL2, CTXN1, CSF2RB, FAM117A, PRSS12, MLPH, H1-0, LIPG, GASK1B, TNRC6C, TMSB10, ERP27, PPME1, GALNT18, ABCG2, NOG, MTSS1, MRTFB, PHLDA2, ZNF528, COL8A2, RPL34, FAM174B, TCOF1, ADAMTS10, ZNF124, NUCLEOLIN, IFI44, BIN1, SLC16A4, PRKAR2B, E2F1, GRK3, PVR, OASL, HJURP, GTSE1, TMEM217, LURAP1, EPSTI1, IL1A, TCEAL7, SLC25A23, INCENP, PLCXD1, PHC1, PTK2B, LXN, LRP3, BEX4, ADGRL2, CIT, MT1E, PRSS2, COLEC12, NBEAL2, NOTCH2, VCAN, DCN, PFDN4, GLIPR1, ANKLE1, COX7A2, KLF15, ADD2, SART1, TBX18, DENND2C, SAMSN1, TMSB4X, EPN3, PLEKHA2, CC2D2A, TSC22D1, TMEM71, F2RL1, ABCA8, PTK7, SLCO4A1, BDKRB2, SYNE3, ZNF232, ARPC5, ECHDC2, C6orf141, AP4S1, TP53I3, SEMA3E, HOXB4, GRIK5, TRIML2, ARHGAP26, ATP5PO, AREG, MMP2, SMIM43, LY6K, FRMD3, OXSM, PCDHGA11, DHRS12, BMPR1B, ADAM32, WNK4, LMNB2, C5orf46, HEY2, TSPAN2, HPSE, GDF5, POMP, NAB2, NEDD9, MALT1, CITED4, NT5M, PRXL2A, RPL24, RNF7, SAMD12, LZTS3, WDR62, DYNC2H1, OSMR, RPL9, SNAPC1, DUSP23, PDE3A, FCN3, GAR1, APOLD1, PDE1C, CDH12, NOTCH1, NDUFB1, HNMT, XKRX, ANXA3, ANKRD45, COQ10B, ACTR5, RAP1GAP2, CPNE7, CABLES2, CHTF18, COL4A1, FSD1, TNFSF18, RNF150, SLAIN1, CTAG1A, DNMT1, PPARG, CCDC9B, PHF19, CTSH, ADAM19, PSRC1, TRIM7, CA8, PIP5K1C, CDK5RAP2, C19orf33, ANO2, PON2, CTSK, GNAI1, OCLN, ENPP1, NDUFB3, PDGFRL, DIPK2A, PRTFDC1, ST3GAL6, KIAA0825, RPL17, RPS15A, KIF26A, MMP24, PLCB4, LIN7A, PET100, ADGRA2, ZNF366, BST2, CD74, KRT81, GIMAP8, RPS27L, ANKRD2, KALRN, PLAC8, TMEM14C, AR, TMTC1, RRAS2, FXYD6, HMCN1, PDE10A, TUBB3, SHROOM3, IL31RA, PLPP2, SEMA6D, ANXA10, H2AC25, KSR2, NDUFB5, CRTAC1, CPT1C, FAS, RNF170, GNAZ, HTR1D, LGALS3BP, ETV1, MXRA8, SLC25A21, LLGL2, FAM107A, PRPH2, DAW1, CH25H, CD14, RIDA, RPS13, TMEM126A, SOCS2, DNER, NIBAN1, MYBL2, TMEM91, CIDEA, SLC43A3, TMEM14A, APBA1, SLC46A1, GAL, AKR1C4, ARHGAP11B, GTF2A2, TSPAN7, TNFAIP3, CLEC2B, TWIST2, KIF17, TUBAL3, TNXB, MT1A, ATP5MJ, HS6ST1, LRATD2, PDPN, SEMA3C, KIAA1217, UNC13D, MYCBPAP, CD274, EDNRB, MPC2, EHD3, B4GALNT4, ST6GAL1, SSR3, ENPP4, CSGALNACT1, ZNF140, GPR160, CYGB, LAYN, MSX1, RGS10, ATP6V0E1, SSX2IP, EVC2, PARD3B, CDKN2A, LRRC17, HOXD9, RNLS, OAS2, GPR143, SCARA3, DYSF, S100A13, MAPK11, FAM227B, S100A6, CALM2, ANAPC16, PGPEP1, FLVCR2, ULBP3, TPD52L1, XTBD1, RNASET2, KRT76, ART4, RIGI, STEAP2, NDUFS4, PINLYP, BLOC1S2, COL12A1, ARL4D, HGF, TPD52, LYN, EPB41L1, ZNF32, ANGPTL4, RGS5, TCEAL8, TMEM35A, CDH2, SH2D5, TRPM2, CREM, THBS4, SERPINB1, PCDH7, EMCN, IGF2BP2, LYRM9, GNA14, COX7A1, RGS11, THBS3, FILIP1L, AKR1C3, LY96, VAMP8, ADAMTSL1, FHOD3, GIMAP4, ITPRIPL1, PLPPR1, MYO10, UCHL3, BLID, PDGFD, TMEM37, THOC7, KIF21A, ALOX5AP, RPL27, RGS17, MFSD2A, LTBP4, PIK3CG, MOCOS, RAC3, SLC22A17, THBS2, CD58, PTPN22, COL6A3, IGFBP2, TNFAIP2, EGR1, ALDH1A1, KIF22, CCIN, TSGA10, GTSF1, RAB38, DOCK10, CPED1, RUNX1T1, CST2, MELTF, UBE2Q2, RPS3A, ARHGEF25, MSMP, RPS20, TMEM126B, ABCC3, GPR3, GSAP, SNAI2, MTUS1, IMPA2, DNALI1, ZNF618, C4orf33, JMY, NEFH, OSTC, KIF19, IGFBP5, RGS20, PLSCR4, CXCL2, DNASE1L3, HSPB8, BGN, DOK4, ITM2A, RFLNA, PRDM12, SERPINE2, F2RL2, MAST3, TYMP, ANKS6, ACOX2, TPM2, LFNG, PTGIR, PARD6A, NENF, IKZF2, CEACAM1, HMGA2, ACTA2, PNMA2, NECTIN4, GUCY1A1, HACD1, CRYAB, RBX1, CDKN2B, LTBP1, RAB3IP, COPS9, CRADD, COL4A2, HOXA6, KRT6A, P3H3, SFRP1, TBXAS1, P2RX7, NAGS, GATA6, SOHLH2, MMP1, TPM1, ETV4, SNCG, CASP12, GPR162, CST4, SNRPG, NUDT8, CD163L1, ATP6V0E2, ATP6V1G1, PCTP, MAMDC2, GADD45A, MLIP, SMO, ZNF415, ZNF169, DIPK1B, ENO2, SERPINB2, CXCL1, GPX3, PGM5, OSBPL6, SEMA3A, CCRL2, MEGF6, MED31, ANTXR1, FBRSL1, HID1, HNRNPUL2, E2F5, NNAT, PDE3B, SMCO3, IGF2BP1, KRT80, NDUFA1, GSTO2, KCNC4, ATP8B1, CFAP95, IL13RA2, NREP, TAGLN, PEG10, SPAAR, GYPE, IGSF8, NIPSNAP3A, H2BC26, ITGB8, TCEAL1, NCAPD2, GGH, PLEKHH2, IFT25, RGS7BP, COA6, PLLP, NINJ2, B2M, S100A3, HSD3B7, NTS, MYRIP, COMMD1, RTKN2, GCKR, TMEM45B, DIRAS3, FOXC1, COXFA4, ZYG11A, HES1, PSG4, ROGDI, FSTL3, LAMA3, RPS29, PLA2G4C, RASGRF2, CD34, THEM6, PTPN20, PRPH, FHL1, MRPL50, TOR4A, CETP, UQCRQ, CEP15, TIMP4, PHGDH, RAC2, B4GALT6, CEP126, FAM124A, CSF1, RCN3, INO80C, IRAG2, GBP3, FRMD6, INPP4B, RALGPS1, CD24, ZCCHC14, ABI3BP, RASSF2, SDC2, CLDN7, SPECC1, QPCT, KRCC1, NQO2, HDAC9, ARHGAP25, SCEL, KHK, INKA2, ZNF485, ADRB1, OTUD6A, CDIP1, CD52, NFIX, PLS1, RPS7, BOK, SEMA4C, FAM78A, EPAS1, VASH1, KRT83, KBTBD8, VSIR, PPP1R14A, ZEB2, DPH6, FAM167B, CPA4, SIRPA, TFPI2, C14orf132, UBALD2, RGS7, NDUFAB1, SCOC, BCAM, STK26, ZNF695, DGKD, CCNA1, KRT15, IL7R, MRPS33, UQCC5, ARVCF, GRAPL, DCAF12L1, S100A4, H2BC9, GIMAP1, ULBP1, HOXD10, FAP, EXOC3L2, ARHGEF37, RAB20, PTPRF, HSPA2, PTS, PLAT, ALPL, PAQR5, FAT4, CARMIL1, SUPT20HL1, AURKB, MXD4, TSPAN12, GABBR1, BOLA3, RASGRP3, ADGRA3, AIPL1, NRP2, CENPF, FAM24B, CCL2, PKHD1L1, ADAMTS6, EPGN, NPR2, TM7SF2, TLCD4, KITLG, TXNDC17, INSC, P4HA3, DTX3, CELF2, CGREF1, TSPAN8, ZNF462, SELENOT, KRT19, ETFRF1, RPA3, HSD17B2, SLC26A4, GOLM1, CD82, HYAL1, SHISA2, KIF18B, ALCAM, LITAF, SULF2, LIMS3, TRO, MAP4K2, GRAP, ZNF277, PLAC1, NDUFB6, SLC25A13, NPAS2, RGS4, SPTBN2, TEFM, ARHGAP4, CXCL12, NEK7, MGST2, UBR3, A1BG, RWDD3, VWA1, SLC2A10, RBKS, RAET1L, NEURL1B, CHD3, MUC17, CXCL6, MARCHF4, ARHGAP6, GON7, ITGA10, RPS18, H1-1, MERTK, COX7B, CLDN1, TM6SF1, MCF2L, SERINC2, PSG1, ZNF880, ST8SIA6, ATP5F1E, RPL22L1, LMLN, SLC2A13, BDH1, SREBF2, RPL39, RPL26, ARID5B, AASS, SLC26A2, CNTN1, DDX19A, WDFY4, CGRRF1, LGALS3, CDCP1, FPGT, S100A16, NAT1, COL5A1, SPANXA2, SPTBN5, ANKRD18B, CHST15, SYNGR1, DLC1, SLC1A4, ATP5MK, ADAMTS18, FAM228B, HOXB3, PHOSPHO2-KLHL23, MNS1, PNMA8A, TMEM267, SDC3, PTPRN2, SPINT2, ABCA3, DDO, MRPL13, POSTN, TMEM88

Column: elife-82543-supp1.xlsx-C2_DEGs_PIK3CAmut_Patient_EC-Unnamed_0
Caption: summary of the NGS samples and gene lists is found in Table 3 and **Supplementary file 1**  NGS experiments
Genes (457): MYO1F, OTOF, ZNF385D, CIDEA, CUL4B, EPN3, CEACAM1, ESX1, ACVR2B, PDGFB, RAB20, THBS2, ID3, PDE3B, ST8SIA4, RUNX1T1, LONRF3, MMP24, GRAMD1B, BOK, CBS, TUBA1A, HPSE, SYDE2, ABCA3, GPR162, COL8A2, SPINT2, HSPA2, PAK1, FLRT2, FABP4, HMGA2, RORA, GNAZ, DOC2B, JCAD, DHCR24, SNAI1, GSTO2, CXCL1, RHOD, ARFGEF3, GOLM1, MEIS2, LRP4, PRSS12, STOM, EPGN, TMEM45B, ASPH, CLIC3, MXD4, CPE, RNLS, UCHL1, RAB27B, ITGAV, TUB, EXPH5, PLAG1, KCNJ12, DNAH2, CSF2RB, OSMR, KIF21A, ARHGAP20, FAM78A, ICAM1, ACSL1, IL7R, DUSP4, MCTP2, NEDD4L, PRKAR2B, TNFAIP3, IGFBP5, DAW1, KRT81, MPZL2, DTNA, ENO2, TCEAL7, COL6A3, PPARA, ABCB1, SAMD5, MSMP, CCDC9B, SNAI2, MCF2L, RAB38, TTC39C, MGP, WDFY4, SLC2A13, MME, BCL2A1, FLVCR2, ANKS6, FHL1, MMP16, CDH12, TRPC4, SYT15, ACOT4, AREG, LRRC38, TMEM98, FRMD5, TMEM71, TPD52, NRG1, ABCA1, IFI44, GIMAP4, GABBR2, ACTA2, MYRIP, MAN1C1, VAMP8, ADGRA3, SCN8A, AQP3, SLC16A4, PDPK1, TMEM38A, CD70, MRC1, FRMD3, ABI3BP, WNK4, IL1B, HMCN1, SOCS2, MSX1, CRISPLD1, CPT1C, SNAPC1, MAFF, PCDH7, PIK3CG, SELP, PIP5K1C, EPS8, OLAH, NLRP2, RENBP, LAMA3, ABCA6, TSPAN8, UNC13D, ID2, NPAS2, ARHGAP25, PTK2B, ARID5B, DCAF4, PADI1, TP53I3, TNXB, ZNF704, GNAI1, DOCK10, ASGR1, GGT1, LAYN, ITM2A, SHISA2, VSIR, WSCD1, RPS6KA5, MYO7A, EPB41L1, MID2, KLHL23, MEST, FSD1, KHDRBS3, TNFRSF11B, CITED4, LRRC17, H1-1, SFRP1, SLC39A8, PINLYP, HYAL1, XKR6, MMP1, HSPB8, PRRG1, IRF6, ELAPOR1, MTUS1, TPM2, PRSS3, MEIS1, RGS7, ANGPTL4, GIMAP1, EXOC3L2, TUBB2A, SEMA6D, SCEL, SAMSN1, TRPS1, DCLK1, TRPV2, F2RL1, ANKRD2, ATP6V0E2, FAM174B, TNFSF4, NAALAD2, RAP1GAP2, FHOD3, ANO4, PLSCR4, CSF1, THBD, FAT4, TMEM217, H2AC25, HMGA1, REEP2, ANKRD18B, AR, MMRN1, SLCO2A1, FILIP1L, ABCC3, ACADS, EPAS1, COL8A1, TMEM100, CCL5, TUBB3, TUFT1, PCDH17, KRT7, BEX4, TMEM170B, MEIOB, NEBL, NOX4, SPAAR, DMRTA1, PFN2, ADGRL2, STK26, COL3A1, CCDC88C, TCIM, CRADD, SEMA4C, PKP1, MARK1, TNFAIP2, MAST3, ABCA8, PCDH18, MALT1, SALL2, CYTH3, POSTN, FBXO17, NINJ2, KLF12, PITPNM3, TNFSF15, MGST2, HS6ST2, XIRP2, GAMT, H1-0, VASH1, TFPI2, LIN7A, ITGB8, MFSD2A, TWIST2, ZNF395, MOBP, FAM110D, BDKRB2, H3C8, LRRK2, NECTIN4, TYMP, H2BC26, GRB14, IL32, KANK3, ULBP2, SLC1A4, TLR4, ALDH1A1, KIF26A, IGSF3, CCDC152, IGF2BP1, P2RX5, ZYG11A, CA8, CPED1, C5orf46, PURG, CPA4, CA2, INO80C, BMPR1B, BCL7A, CST1, SIX4, IRS2, A4GALT, CPXM2, GLIPR2, TTLL7, PTPN13, CD274, GIMAP8, AASS, NREP, SERPINB2, GDF6, ITGB4, RGS5, PITPNC1, OCLN, MERTK, PPME1, CYGB, DIPK2A, SPINT1, PRXL2A, GPRC5B, RAB34, SERINC2, PHLDB2, HID1, FAM167B, HTRA3, TSPAN12, DENND2C, SLC7A7, PLA1A, RHOBTB3, TRPM2, ZNF816-ZNF321P, LPL, SATB2, KHK, KSR2, FBLN2, SNN, CRTAC1, SPTBN5, CLDN1, H3C6, CEP126, MYCBPAP, SHROOM3, MPZL3, MELTF, DDR2, PHGDH, PHLPP1, COLEC12, GRAP, CRYAB, DDX43, WARS1, ZNF804A, MR1, CPXM1, EPHX1, NCR3LG1, PARD3B, A2M, ARVCF, VWCE, PIM1, DDIT4, PTGS1, FOXC1, BAIAP2L1, SERTAD4, STK33, ABAT, CC2D2A, TFEC, TES, ENPP1, APBA1, SLAIN1, LRATD2, PKIA, SELE, ALCAM, ZNF620, MBNL3, RGS11, GALNT15, PIK3R3, UBR3, ZNF366, CELF2, DYNC2H1, MFNG, NOTCH2, ADD2, DZIP1, IGF1R, LYVE1, LRP3, HSD3B7, GCH1, SCARA3, ARHGDIG, TGFA, DNAH8, SAMD12, S100A4, SULF2, PYGO1, ARHGAP42, GPR143, ANKLE1, TBX3, FRAS1, PLEKHA2, CH25H, GALNT18, OAS2, GLUL, VWA1, NALCN, E2F5, LXN, CAMK1D, IRAG2, NOSTRIN, LZTS3, TRO, PVR, FAS, PLCXD3, PLEKHH2, ADTRP, CDCA7L, SRPX, LFNG, TRIML2, SORBS2, SEMA3D, GCKR

Column: elife-82543-supp1.xlsx-C3_DEGs_PIK3CA-Unnamed_0
Caption: summary of the NGS samples and gene lists is found in Table 3 and **Supplementary file 1**  NGS experiments
Genes (239): DNAJC6, HES2, C6orf132, MEI1, PTHLH, ADAMTS4, DACH1, PDE1C, THSD4, SELP, GIPC2, PPP1R9A, TGFBI, TGFBR3, CCN2, ADAMTS1, PLEK2, CAV1, NDRG1, AIF1L, KCNAB1, PLAC8, PNMA6A, USP53, MAP1A, RTL5, SLC7A8, LAMA5, CCNE2, ADAMTS5, DLL3, AK5, RASGRF2, CBLN2, C2CD4B, SPNS2, PDGFB, CDKN1A, THSD7A, TXNIP, PLVAP, HMGCS1, SERTAD4, SEMA3A, PIK3R3, CCL14, VDR, MMRN1, FBXO32, NCOR2, FABP4, GABBR2, GIMAP7, BMP4, MAL2, EFNB3, ANKRD1, ALS2CL, ELAPOR2, FZD1, ADCY7, GALNT12, GJA5, TMEM233, TMEM158, ZNF704, TYW1B, CHAC1, CARD16, PLPP3, PTCHD4, MPZL2, BAIAP2L1, TACSTD2, MEOX2, GIMAP4, CFAP45, GFPT2, THBS1, ANGPTL4, CSF3, COLEC12, PODXL, SLCO2A1, SHISA2, C1orf226, ZFY, CLU, TENM3, CLEC2B, HLA-DRB1, ATOH8, HSD17B2, MBP, ADAMTS18, GALNT6, ABCA1, STMN3, PLAU, LPXN, STX1A, PDE10A, IGFBP1, C11orf96, DCAF12L1, AMPH, PDE9A, NCKAP5, CPA3, TPD52, SPINT2, TLL1, ZNF134, CCL23, BEX2, TUBB2B, C6orf141, IRS2, MICOS13, MYRIP, YPEL2, PRKG1, MEST, ART4, NUAK1, ROR1, KITLG, DEPP1, SLC30A3, INSIG1, TMEM163, ABCA6, PLPP2, SLC7A7, NRXN3, PDK4, CRACR2B, LY6K, TMEM71, PIEZO2, CITED2, ADIRF, ANK3, ACSM3, TSPAN7, HSPA12B, PRSS3, LRRC2, CD36, DLL4, PALD1, HYAL1, TM4SF18, SEMA3F, INPP4B, ATP8B3, CLDND2, DIRAS3, ARMCX2, AKR1C3, A2M, GPR37, PAPLN, CD34, GPRIN3, TCF15, GAL, GALNT15, N4BP2, HSBP1L1, PLAT, DUSP8, CCNA1, NLGN1, CD44, SEMA3D, ITGB3, MGARP, POU2F2, IGFBP5, NALCN, KRT15, KAZN, TFPI2, PIM3, CCN1, ARHGAP45, LIPG, ITGBL1, FILIP1, MATN2, UNC5B, DDIT4, TMEM156, MMP10, NXPH3, PLXNA1, GSDMC, FRMD3, B3GALT4, CDCP1, LYPD1, GRAMD1B, APOLD1, MCTP1, SLC16A9, CREBRF, GIMAP8, SDC1, EDN1, NTN4, AMOTL2, HPSE, PTGS2, COL3A1, EPS8, VCAN, STC1, BACH1, MT1M, TSPAN8, ALDH1A1, EMP3, SETBP1, NUPR1, C2CD4A, GIMAP5, VCAM1, SPRY1, DPYD, ANGPT2, MYCN, TNFSF18, SLC25A30, CASP1, HAPLN1, SERPIND1, MT1E, BCL2A1
